Paper: PMC11588072
Source: Rummagene, which extracts columns of genes from supplementary tables. Genes are given as human symbols even where the study used another organism, and not in the table's order.

Column: pnas.2414501121.sapp.pdf-29-Gene
Genes (7): COL25A1, EGR1, HES2, IL17RC, IL18, NFIX, PI15

Column: pnas.2414501121.sd01.xlsx-Dataset_S1-Dataset_S1_Effects_of_different_treatments_logFC_on_the_200_tumor_human_DEGs_affected_by_the_treatment_with_SNX631
Genes (175): A4GALT, ABCA2, ABCC4, ABLIM3, ABTB3, ADAP1, ADRB2, AGPAT4, AKAP12, AKR1C1, ALDH1A1, AMOT, ANKRD10, ANO9, B3GAT2, B4GALNT4, C11orf52, C12orf75, C16orf54, C1QTNF1, C1S, C3orf70, CACNA2D2, CACNB1, CARMIL3, CCDC192, CCDC80, CCL20, CCL22, CCN2, CD74, CDH11, CDR2L, CFB, CIITA, CNTNAP1, COL4A2, COLGALT2, CTHRC1, CXCL1, CXCL3, CYP1A1, CYP24A1, DAAM2, DAGLA, DENND6B, DHRS2, DLL1, DNAH17, DNAH5, DRAM1, DZANK1, EDN2, ERVV-2, FADS1, FADS2, FGFBP2, FGFR4, FMNL1, FOXQ1, GALNT16, GDAP1, GJB2, GJB6, GLB1L2, GPAT3, GREP1, HHEX, HIF3A, HLA-DMA, HS6ST2, ICA1L, ICAM1, ICAM5, IDO1, IFFO2, IFITM2, IL32, INKA2, IRAK2, IRAK3, ITGA9, ITPRID1, JAG2, KANK4, KCNMB1, KIF6, KLF2, KLF4, KLHDC7B, KLHL13, KRT1, KRT10, KRT13, KRT17, LAMB3, LCP1, LIF, LIMS2, LOXL3, LOXL4, LY6G6C, MAP3K8, MAPK8IP1, MLXIPL, MMP20, MUC15, MYRF, NCOA7, NFKBIA, NOD2, NPAS2, NRP2, ODAD1, P2RX5, P4HTM, PCDH18, PCSK6, PDE4B, PDLIM7, PEG10, PGLYRP4, PIK3IP1, PLAC8, PLEKHG2, PNMA2, POPDC3, PPM1H, PRDM1, PRLR, PRRX2, RAB27B, RASSF9, REEP1, RIMS2, RNF175, RSPH4A, RSPO1, SAA1, SAA2, SAA2-SAA4, SAA4, SCARB1, SEPTIN3, SERPINB4, SHANK3, SLC16A3, SLC2A3, SLC44A4, SLCO4A1, SMAD6, SOCS3, SOD2, SPTLC3, SPTSSB, SRGAP3, THBS1, TIMP3, TMEM255B, TNC, TNF, TNFAIP2, TNNC1, TNS3, TRAF3, TRAF3IP3, TRIM16, TSPAN2, UNC5A, VILL, VNN2, WFDC2, ZBED2, ZC3H12A, ZYX

Column: pnas.2414501121.sd02.xlsx-Dataset_S2-Dataset_S2_Effects_of_different_treatments_logFC_on_the_670_tumor_human_DEGs_affected_by_short-term_ST_treatment_with_everolimus
Genes (584): A2ML1, A4GALT, ABCA12, ABCA3, ABCC4, ABTB1, ACOX2, ACRBP, ACSL4, ACSS1, ACTL8, ACVR2B, ADGRF5, ADRB1, ADRB2, AFAP1L2, AGPAT4, AGT, AKAP12, AKAP5, AKR1B15, ALCAM, ALDH1A1, AMDHD1, AMMECR1, ANKRD33B, ANO4, AOX1, AQP3, ARHGAP40, ARHGAP42, ARHGEF25, ARRB1, ARRDC4, ATP10D, ATP11A, ATP7A, ATP8B4, AXL, AZGP1, B3GALNT1, B3GNT9, BACH2, BAG2, BAHCC1, BANK1, BATF, BEAN1, BICC1, BIRC3, BMP7, BNIPL, BTC, C1QTNF1, C1QTNF12, C1QTNF2, C1R, C1S, C2orf72, C3, C4A, C4B, C4BPA, CA11, CA2, CABP4, CAMK2D, CASP10, CAVIN2, CBR3, CCDC136, CCDC160, CCDC163, CCN2, CCN3, CCSER1, CD74, CDH11, CDH13, CDH2, CDH5, CDKN1A, CEMIP2, CFH, CHI3L1, CHRM3, CIITA, CIMAP1B, CKMT1A, CLCA2, CLCF1, CLEC2B, CLEC7A, CLIC3, CLMP, CLSTN2, CMPK2, CNGA1, CNTNAP1, COL1A2, COL26A1, COL27A1, COL4A1, COL4A2, CPEB1, CPNE7, CROT, CSF1, CSTA, CTNNAL1, CTSB, CTSF, CTSH, CXCL1, CXCL16, CXCL3, CXXC5, CYP1B1, CYP24A1, CYP2E1, CYP2J2, CYP4X1, CYP4Z1, CYRIA, CYYR1, DAAM2, DBI, DCHS2, DDO, DDX60, DEGS2, DENND2A, DENND2D, DENND3, DEPP1, DLL1, DNAH17, DNAH5, DOCK2, DPF1, DSC1, DSG1, DYSF, DZIP1L, EFEMP1, EFNA1, EFNB2, EGF, EGR1, ELN, ENDOU, ENO2, ENPP1, EPB41L2, EPHX1, EPN3, ESRRG, ETS1, EXOC3L2, F12, FABP5, FAM167B, FAM178B, FAM3D, FAT2, FBXL16, FBXO2, FCGBP, FCMR, FGFR3, FGFRL1, FHOD3, FKBP10, FMNL1, FMO1, FMO2, FMO3, FNDC4, FOSL1, FOXK1, FOXQ1, FRMD3, FSD1, FST, FXYD6-FXYD2, GALNT12, GAS1, GASK1B, GCAT, GDA, GJB2, GLUL, GNAZ, GNB4, GNG4, GPC4, GPD1L, GPR143, GPR146, GPR176, GPR35, GRB14, GREB1L, GSDME, GSTA1, H2AC6, H2AJ, H3C10, HCAR1, HES2, HIVEP3, HLA-B, HMCN1, HMCN2, HMOX1, HNMT, HOMER1, HOXB9, HS6ST2, HS6ST3, HSPB1, ICAM1, ICAM5, ID1, IFFO2, IFI27, IFI44, IFI44L, IFI6, IFIT1, IFITM2, IGF2BP2, IGFBP5, IGFL1, IGSF23, IL1R1, IL1RN, IL20RA, IL22RA2, IL23A, IL27RA, IL32, IL33R, IL6R, IL7R, INHBA, INKA2, INSR, IQCN, IRAK3, IRF1, IRS2, IRS4, ISM1, ITGA2, ITGB3, ITGB4, ITPR2, IVL, JAG1, JAG2, JHY, KCNB1, KCNJ2, KCNK6, KCTD1, KCTD17, KLF2, KLHDC7B, KLHL38, KLHL5, KLK5, KLK6, KLK7, KLK8, KLK9, KPNA7, KRT10, KRT16, KRT33A, KRT34, KRT38, L1CAM, LAMB3, LAMC2, LARP6, LDHD, LGALS7, LGALS7B, LGALS9, LIF, LIPK, LOXL1, LRATD1, LRRC49, LRRC55, LRRC75A, LTBP2, LY6D, LYLDT1, LYN, MAB21L4, MAGEA4, MANEAL, MAP3K12, MAP6, MAPK10, MCAM, MECOM, MEOX1, MFAP3L, MFGE8, MICB, MINDY1, MME, MMP13, MMP2, MMP20, MMP24, MMP7, MOK, MPP7, MRAP2, MSRB3, MT1F, MTURN, MTUS2, MX1, MX2, MYB, MYCN, MYLK, MYOM1, N4BP2L1, NCALD, NES, NEXN, NFASC, NHERF1, NIPAL1, NMNAT2, NNMT, NPIPB2, NPY5R, NR3C2, NRARP, NRG2, NRIP1, NRK, NRP1, NT5E, NUAK2, NUPR2, OAS1, OAS2, OASL, OAZ3, ODAD3, OLFML3, OSMR, OVOL1, P2RY2, P2RY6, PACSIN1, PADI3, PALD1, PANX2, PAPPA, PBLD, PCDH19, PCDHB8, PCSK6, PDE4A, PDE4B, PDGFA, PDK4, PHEX, PI3, PIK3AP1, PIK3IP1, PIP, PITX1, PIWIL2, PLA2G4C, PLA2G4F, PLAAT2, PLAT, PLCB1, PLCB2, PLCH1, PLCXD2, PLD1, PLEKHF1, PLEKHS1, PLIN1, PLK2, PMP22, PODXL, POPDC1, POPDC3, POU2F2, PRDM1, PRELP, PRICKLE2, PRLR, PRSS23, PRTG, PSORS1C2, PTGFR, PTPRB, PTPRR, PTPRU, PYCARD, PYGL, QDPR, RAB27B, RAB39B, RAB3B, RAB3D, RAB7B, RAET1E, RAPH1, RASA3, RASL11A, RASSF4, RASSF6, RCSD1, RELB, REPS2, RHBG, RIMKLA, RIMS1, RIPOR3, RNASE1, RNF150, RNF152, RNF157, RNF223, ROBO4, RORC, RPGR, RSPO1, RUBCNL, S100A14, S100A16, S100A7, S100A7A, S100A9, S1PR3, SAA1, SAA2, SAA4, SACK1A, SAMD9L, SAT1, SBSN, SCN2A, SCN4B, SELENOP, SEMA3B, SEMA5B, SEPTIN3, SERHL2, SERPINA5, SERPINA6, SERPINB4, SERPINB7, SERPINE1, SERPINE2, SESN3, SGK2, SH2D5, SIRPA, SKOR1, SLAMF1, SLC12A7, SLC13A4, SLC15A1, SLC16A1, SLC16A14, SLC16A3, SLC16A6, SLC16A9, SLC2A12, SLC38A3, SLC44A5, SLC46A3, SLC4A8, SLC5A9, SLIT3, SLITRK6, SMARCA1, SMARCD3, SMIM38, SOCS2, SOCS3, SOD2, SORBS1, SORCS2, SOX15, SP6, SPHKAP, SPINK1, SPINK8, SPRR1B, SPTSSA, ST6GALNAC5, STAT4, SULT2B1, SUN3, SYNGR3, SYT11, SYT17, TAS2R4, TBXAS1, TCN1, TENT5A, TET1, TEX13C, TFEB, TFPI2, TGFBI, THBS1, TJP3, TM4SF18, TMC7, TMEM156, TMEM240, TMEM255B, TMEM37, TMEM63C, TMEM74B, TMOD2, TMPRSS11E, TMPRSS4, TNC, TNF, TNFAIP2, TNFRSF10D, TNFRSF11B, TNFRSF21, TNFSF15, TNFSF18, TNS3, TNXB, TP63, TPD52L1, TPRG1, TPT1, TRABD2A, TRAF3, TRIM34, TRIM6, TRIM6-TRIM34, TRPC1, TRPV3, TSC22D3, TSNARE1, TUBA1A, TUBB2A, TXNDC17, UBALD2, UCP2, UGCG, USP18, VAV1, VAV3, VGLL1, VNN1, VSIG10L, WDR54, WFDC2, WLS, WNT5B, WTIP, ZBTB7C, ZC3H12C, ZMAT1, ZMYND15, ZNF208, ZNF469, ZNF491, ZNF727, ZWINT

Column: pnas.2414501121.sd03.xlsx-Dataset_S3-Dataset_S3_Effects_of_different_treatments_logFC_on_the_385_tumor_human_DEGs_affected_by_long-term_LT_treatment_with_everolimus
Genes (321): A2ML1, ABCA5, ABCC4, ABTB1, ABTB3, ACOT11, ACP7, ACSL1, ACTL8, ADAMTS13, ADAMTSL4, ADARB1, ADGRA2, ADGRF4, ADIRF, ADRB1, ADSS1, AFAP1L2, AKNA, AKR1B15, ALOX5, AMMECR1, ANXA8, APBB1, AQP3, AQP6, ARHGAP26, ASPRV1, B4GALNT4, BAHCC1, BATF, BCAS1, BNIPL, BSND, BTBD19, BTC, C14orf132, C1QTNF1, C1QTNF2, C1R, C1RL, C1S, C1orf226, C3, CALML5, CAMK2B, CAMK2N2, CAMK4, CASP10, CBR3, CCDC192, CCDC80, CCND1, CD109, CD74, CDKN1A, CEBPA, CEMIP2, CFAP70, CFAP73, CFB, CHI3L1, CHST3, CIITA, CLEC7A, CLIC3, CLSTN2, CMPK2, COBL, COL23A1, COL26A1, COL27A1, CRYBG2, CSF1R, CST6, CXCL3, CXXC5, CYP27C1, CYP2J2, DAAM2, DAB2, DBI, DCHS2, DDX60, DDX60L, DIPK1B, DMD, DNAH1, DNAH17, DNAH2, DNM1, DOCK2, DRD2, DTX2, EIF4G3, ELFN2, ELOVL4, ENGASE, EPB41L2, EPN3, ERCC6L, ETV1, ETV5, EXOC3L2, FAM171B, FBLN5, FIGN, FMO2, GABRE, GAMT, GAS1, GJB3, GJB5, GLB1L2, GNA15, GNB4, GNG4, GPR27, GPSM1, GSTM2, HAPLN3, HCAR1, HCAR2, HECW2, HERC5, HERC6, HES6, HLA-DMA, HMOX1, HSH2D, HSPB1, ICAM1, ID3, IFI27, IFI44, IFI44L, IFI6, IFIH1, IFIT1, IFIT3, IFIT5, IL16, IL18, IL1R1, IL1RN, IL27RA, INPP1, INPP4B, INPP5D, IRS4, ISG15, ITGA9, ITPRID1, IVL, JAG2, KCNAB1, KCNJ2, KCNK6, KIAA1210, KIT, KLHL29, KLK5, KLK7, KLRG2, KPNA7, KRT10, KRT15, KRT16, KRT5, KRT6A, KRT81, KRT83, LAD1, LGALS7, LGALS7B, LHFPL7, LPAR3, LRP1, LRRC4, LRRC55, LY6D, LYPD3, MAB21L4, MAGEB4, MAP2K6, MAPK10, MARCO, MELTF, METRNL, MFGE8, MGLL, MMP20, MRPS12, MST1, MX1, MYB, MYO15B, MYOM1, NCKAP5, NCOR2, NES, NFKBIZ, NNMT, NOS1AP, NOTCH1, NPIPB2, NRP1, NUP210, OAS2, OASL, OLAH, OLFML2A, OLFML3, OSMR, OVOL1, P2RY6, PCDH19, PDE4B, PDK1, PGBD5, PGCKA1, PGLYRP4, PGM2L1, PIK3AP1, PLAAT2, PLCG2, PLCXD2, PLEKHD1, PMAIP1, PNP, POP4, PPFIA4, PPM1H, PRELP, PROC, PRR15L, PRRT1, PTAFR, PTGER4, PTP4A3, RAB27B, RAET1L, RASA3, RASD1, RBP1, REEP1, RGS10, RIGI, RNF150, RSAD2, S100A1, S100A14, S100A16, SAA1, SAA2, SAA2-SAA4, SAA4, SACK1A, SAMD9, SAMD9L, SAMHD1, SBSN, SDCBP2, SERPINB5, SERTAD1, SFN, SLC16A14, SLC19A3, SLC23A2, SLC25A37, SLC28A3, SLC4A11, SLC6A17, SMIM38, SMIM5, SMYD1, SOD2, SOX15, SPRY4, SPTLC3, STEAP4, STOX2, STRC, STRIP2, SULT2B1, SYNM, TACC1, THBS1, THSD4, TMEM45B, TMEM51, TMEM74B, TMPRSS11E, TMPRSS4, TMSB4X, TNF, TNFAIP2, TNS4, TNXB, TPD52L1, TRABD2B, TRIB2, TRIM29, TUBB2A, TXNDC17, UPK3B, UQCRFS1, VSTM2L, WDR97, WFDC2, WNK2, WNT3, XAF1, XNDC1N, YJEFN3, ZDBF2, ZIC5, ZMYND12, ZNF469, ZNF488, ZNF569
